Source: Rummagene, which extracts columns of genes from supplementary tables. Genes are given as human symbols even where the study used another organism, and not in the table's order.

Genes (23): CCL11, CCL19, CCL2, CCL20, CCL3, CCL4, CD274, CX3CL1, CXCL1, CXCL10, CXCL2, CXCL5, EGF, IFNG, IL10, IL13, IL15, IL17A, IL4, IL6, TGFB1, TNF, VEGFA
Column: 42003_2024_6712_MOESM4_ESM.xlsx-Sheet1-Unnamed_13

Paper: PMC11335740
